Paper: PMC2324077
Gene lists read by software from the paper's tables and supplementary files (Rummagene). Names were converted to human gene symbols, whatever the organism studied; row order is not kept.

Column: 1746-6148-4-10.nxml--Gene
Genes (8): BEST1, NHEJ1, PDC, PRCD, RHO, RPE65, RPGR, RPGRIP1
